Source: Rummagene, which extracts columns of genes from supplementary tables. Genes are given as human symbols even where the study used another organism, and not in the table's order.

Genes (295): ABAT ABCG1 ABITRAM ACAD8 ACADM ACKR3 ACSL3 AGAP1 AK3 ANAPC4 APAF1 ARHGAP32 ARHGEF11 ARPP21 ASB7 ATG10 ATP6V0E1 ATP6V1A ATP8A1 ATP8A2 ATP9A B3GALNT1 B3GALT2 BACE2 BAZ1A BEND4 BMPR1B BNIP1 BOD1 C2CD2 CA13 CCDC191 CCT3 CDC37L1 CDC73 CDK5RAP2 CDK8 CEP120 CEP78 CFAP20DC CFL2 CHCHD7 CHST15 CHSY1 COPB2 CPEB4 CPPED1 CREBRF CSMD1 CSNK1G3 CTNNAL1 CXXC1 DACH1 DEPDC1 DLC1 DNAJC19 DPY19L3 DSC2 DSC3 E2F5 EAPP ELAC1 ELF2 ELP1 EPHA7 ERBIN ERCC4 ERCC5 ETV3 FAIM FAM217B FARSB FBXO36 FBXW2 FHIT FLI1 FLRT3 FOCAD FRG1 FXR1 GALNT1 GLMP GLRX2 GNAQ GPATCH4 GRAMD1C GSPT1 HDDC2 HDGF HRH4 ICE1 IGF2R IKBIP IMPACT INO80C IQGAP3 ISG20L2 JAG1 JAM3 KLF12 LACTB LAMA3 LHPP LINS1 LMBR1 LMNA LONRF1 LPCAT2 LRBA LRRCC1 LRRK1 LYN MAB21L2 MACROD2 MAGI2 MAP2K4 MAP3K4 MAPRE2 MARCHF1 MAST4 MBD1 ME2 MECOM MEF2C MEF2D MEGF9 METTL22 METTL25B MEX3C MKKS MLLT3 MRPL24 MRPL3 MRPS22 MRRF MRTFB MX1 MX2 MYO9A MYOCD NAXE NCAPD3 NDUFC1 NDUFV3 NEK11 NFATC2 NFIA NLN NMD3 NOCT NUDT16 OAT OSBPL1A PANK3 PAPSS1 PAQR6 PARN PATJ PAWR PBX1 PCDH9 PCSK6 PDCL PDE9A PDLIM5 PDS5B PHF19 PI4K2B PIK3CB PKNOX1 PLAG1 PLCB1 PLPP6 PLXDC2 PMF1 PMF1-BGLAP PPM1L PPP1R12A PPP1R3D PRCC PRDM15 PRKX PSAT1 PSMD5 PTGR3 PTGS1 PTPRD PTPRG PTPRM QTRT2 RAB8B RABGAP1 RABGGTB RARS1 RBIS RBM18 RBM33 RBPJ RC3H2 RCL1 RGS2 RNF217 RNF32 RNF6 RO60 RORA RPS20 RPS23 RPS27L RPS3A RSL1D1 SEL1L3 SELENOS SEMA3D SEMA4A SGK1 SGPP2 SGTB SH2D2A SH3D19 SKA1 SLC25A3 SLC25A44 SLC25A46 SLC30A9 SLC35B3 SLC37A1 SLX4IP SMAD4 SMG5 SMIM20 SNRPA1 SNX29 SNX6 SP4 SPTLC3 SPTSSA SREK1 SS18 SSBP2 ST6GALNAC3 STRBP SYCP2 SYT1 TAF4B TBPL1 TCF4 TES TEX30 TFEC TFF3 TGS1 THYN1 TIGIT TLN2 TM2D1 TMEM144 TMEM161B TMEM245 TMEM33 TMEM68 TMEM79 TMPO TPM1 TPP2 TRAPPC13 TRIM23 TRIP12 TRMT9B TRPS1 TSHZ1 TTC24 TTC39C UBASH3A UCHL5 UMODL1 UNC5C USP1 VPS26B WDR4 ZBTB20 ZBTB21 ZBTB26 ZBTB6 ZC3H7A ZCCHC4 ZDHHC23 ZFHX3 ZFP64 ZNF18 ZNF24 ZNF397 ZNF407 ZNF507 ZSCAN30
Column: 41467_2019_9469_MOESM18_ESM.xlsx-ST15-Unnamed_4
Caption: ETV6/RUNX1-positive ALL could be seen for 134 (45%) and 65 (31%), respectively (Supplementary Data **15**)  Supplementary Data 15

Genes (1178): A2M AAMDC AARS1 ABCA13 ABCA2 ABCA3 ABCC3 ABCG4 ABHD15 ACAA1 ACACB ACADL ACAN ACBD5 ACD ACKR3 ACO1 ACOT4 ACSL3 ACSS2 ACSS3 ACTR5 ACVRL1 ADAM23 ADAM30 ADAM7 ADAMTS10 ADAMTS18 ADAMTS20 ADAMTSL4 ADCY1 ADCY2 ADCY3 ADCY8 ADGRA1 ADGRA2 ADGRE2 ADGRE5 ADGRG4 ADI1 ADIPOQ ADRA1A AEBP2 AFAP1L1 AGAP2 AGAP4 AGAP5 AGBL3 AGL AGXT2 AHCTF1 AHDC1 AHNAK AHNAK2 AHRR AKAP9 ALAD ALDH18A1 ALDH1L1 ALG6 ALMS1 AMPD2 ANGPTL6 ANK1 ANK2 ANKLE1 ANKRD17 ANKRD27 ANKRD30A ANKRD35 ANKRD36 ANKRD52 ANKRD55 ANO9 ANTXRL AP1M1 AP2A1 AP4M1 AP5B1 APBA3 APBB2 APC2 APLP1 APLP2 APOB APOBEC3D AQP8 AREL1 ARHGAP21 ARHGAP30 ARHGAP36 ARHGEF17 ARHGEF33 ARID1A ARID2 ARID3A ARID3B ARID4B ARL10 ARL9 ARPP21 ARSB ASCC2 ASIC4 ASNS ASXL3 ATAD1 ATRN ATXN3 AZGP1 B3GNT6 B4GALNT3 B4GALT6 BAZ1A BCAN BCAR3 BCAS4 BCL11B BCL2L10 BEND2 BEND4 BEND5 BEST2 BEST3 BET1L BHLHA9 BHLHE40 BHMT2 BICRA BIRC6 BMS1 BNC1 BNC2 BOD1L1 BRAF BRCA2 BRPF1 C16orf86 C1QL1 C1QTNF9B C2CD2L C2CD4A C2CD5 C2orf81 C3 C4BPB CA12 CAAP1 CACNA1C CACNA1E CACNA1H CACNA1S CALHM6 CAMTA1 CAPN7 CAPRIN1 CAPRIN2 CARNS1 CASC3 CASKIN1 CASKIN2 CBLN1 CC2D2A CCDC13 CCDC15 CCDC175 CCDC180 CCDC185 CCDC81 CCDC85C CCDC86 CCER1 CCNA2 CD226 CD276 CD320 CD36 CD5 CD63 CDAN1 CDH20 CDH23 CDH5 CDK3 CELA2B CELSR3 CEND1 CENPK CENPP CEP295 CEP83 CERKL CFAP52 CFAP57 CFAP73 CFAP91 CFTR CGN CGNL1 CHST2 CILP CILP2 CKMT1B CLCNKA CLCNKB CLEC18C CLIP2 CLU CLUH CMIP CNGA4 CNGB1 CNOT11 CNTN2 CNTN4 CNTN5 COG1 COG2 COG5 COL18A1 COL20A1 COL27A1 COL6A1 COL6A5 COL6A6 COL7A1 COLGALT2 COPS2 COQ10A CORO1A COX7A2L CPAMD8 CPAP CPLANE1 CPXM2 CREB3L1 CREBBP CRELD1 CRLF1 CRMP1 CRYGN CSF2 CSMD1 CSMD2 CSMD3 CSPP1 CTAGE9 CTHRC1 CUL9 CUX2 CXCR2 CYB561A3 CYB5R5 CYP2A13 CYP4F2 CYTH1 CYTH4 DAAM1 DAAM2 DAB2IP DBNDD2 DBNL DCAF1 DCAF12L1 DCC DCHS1 DDAH1 DDN DDX10 DDX51 DEFA6 DEGS2 DEUP1 DHDH DHRS3 DHRS7C DHX35 DIP2C DIS3L2 DLC1 DMRTA1 DMRTB1 DMWD DNAAF2 DNAH11 DNAH14 DNAH8 DNAH9 DNAJB6 DNAJC13 DNAJC22 DNER DNM3 DOCK3 DOK5 DPP3 DPP6 DPY19L4 DRC11 DRC8 DRD2 DSG1 DSP DTWD2 DTX2 DUSP9 DYNC2I1 DYRK2 E2F1 EBPL EDDM3B EFCAB13 EGLN3 EHBP1 EIF2A EIF4G3 ELF3 ELFN1 ELOVL3 EML6 EP300 EPB41L4A EPHB6 ERAS ERBB4 ERCC4 ERGIC2 ERICH1 ERICH5 ESPNL ESRRG ETNK1 EVC EVPL EXOC6B F2RL1 F2RL2 FAM186A FAM209B FAM43A FAM90A1 FANCG FBN2 FBXL6 FBXO24 FBXW10 FCGBP FCGRT FCRL6 FGF22 FGFBP3 FGR FHIP1B FHIP2B FHOD1 FLG2 FLT1 FLT3 FLYWCH1 FMN2 FMNL3 FN1 FN3KRP FNDC7 FOXB2 FOXC1 FOXJ1 FOXL2 FOXN4 FRAS1 FREM2 FRMD6 FSCN1 FUT8 FYB2 FZD1 FZD10 FZR1 G3BP2 GABRG1 GAL3ST1 GALNT2 GALNTL6 GATA3 GATB GBF1 GDA GEMIN5 GH2 GIMAP6 GJA9 GK5 GKN1 GLIS3 GLRX2 GLTPD2 GLUD2 GNAT1 GNL2 GNRHR GNS GOLGA6D GOLGB1 GOLPH3L GON4L GOT2 GPATCH3 GPATCH8 GPR149 GPR21 GPR75 GPR85 GPRASP3 GPRC6A GPRIN1 GRIN2D GRK2 GRXCR2 GSDME GTF3C1 GTF3C5 GUCY1A2 GUF1 GYG2 GYPB GZMH H1-3 H2AC11 H2BC12 HAGH HAPLN1 HDAC2 HDGFL2 HEATR5A HECTD1 HEPH HERC4 HID1 HIF3A HIPK1 HMCN1 HNF4A HNRNPU HOXB3 HOXC4 HOXD1 HROB HS3ST3B1 HSD11B1L HSD17B6 HTR7 HUWE1 HYDIN IARS2 IFNA4 IFT43 IGDCC4 IGFALS IGFN1 IGSF3 IGSF9 IL21R IL33R IMP3 IMPDH1 INF2 INHBA INHBC INSL3 INTS13 INTS8 IPCEF1 IQCN IRS2 IRS4 IRX6 ITGA4 ITGAM ITPKC IVL IVNS1ABP IWS1 IYD IZUMO2 JPH2 KARS1 KATNIP KCNA1 KCNC1 KCNC3 KCNE4 KCNG2 KCNG3 KCNIP4 KCTD1 KDF1 KDM5C KDSR KIAA0586 KIAA1586 KIAA1755 KIF1B KIF24 KLB KLHL11 KLHL20 KLHL25 KLHL27 KMT2B KMT2C KNDC1 KPRP KRAS KRI1 KRIT1 KRT10 KRT13 KRT24 KRT28 KRT36 KRT38 KRT4 KTN1 LACTB LAD1 LAMA5 LANCL1 LANCL3 LARS1 LCE5A LCOR LDHD LDLRAD3 LEMD3 LGALS8 LGR6 LHFPL3 LHFPL4 LHX3 LIPE LIPM LLGL2 LMAN1L LMAN2L LMTK3 LNX1 LRCH4 LRIG2 LRPPRC LRRC15 LRRC37B LRRC47 LRRFIP1 LRTM3 LTBP4 LTV1 LYST LZTR1 LZTS2 MACO1 MAG MAGEB6 MAGEL2 MAN1A1 MAP1S MAP3K2 MAP3K4 MAP3K6 MAP9 MAPK11 MBLAC1 MCRIP2 MCUB MDH1B MDN1 MED13 MEGF8 MEP1B MERTK MFAP3L MFSD11 MGLL MGRN1 MIA3 MICAL3 MIDEAS MIS18BP1 MLH3 MLLT10 MLX MNT MOB3A MORC4 MOV10L1 MPO MRC2 MRPL19 MRPL32 MSANTD1 MSH6 MSRB1 MSX1 MTCH1 MTHFSD MTMR12 MTOR MUC12 MUC16 MUC17 MUC5B MVB12A MX1 MYH4 MYH6 MYMK MYO15A MYO15B MYO1E MYO1F MYO5C MYO7A MYO7B MYOC MYOM3 NAA30 NAALADL2 NAF1 NAV1 NAV3 NBN NBPF6 NCKAP5 NDUFA7 NDUFA9 NEB NEK8 NES NFASC NFIB NGLY1 NHERF2 NHSL3 NINL NIPSNAP1 NIPSNAP3B NISCH NKAP NKX2-1 NLGN2 NLRP12 NMT2 NOAZFP NOC3L NOD1 NOD2 NOPCHAP1 NOTCH3 NOVA2 NPB NPDC1 NPHP3 NPHP4 NPRL3 NRAS NRDC NSD2 NTN1 NTRK1 NUP155 NUP210L NUP93 NYAP1 OAS2 OBSCN OCEL1 OCRL ODAD2 ODF2L OGFR OIT3 OLFM2 OPLAH OPRD1 OR10P1 OR13D1 OR4X2 OR52B6 OR5D16 OR5H1 OR6S1 OR7G1 OR7G3 OR8B4 OR8H2 OR8I2 ORC3 OSBP2 OSCP1 OTUD1 OTUD4 OXLD1 P2RY6 PABPC3 PACRG PACS1 PADI1 PADI3 PALD1 PALM3 PAN3 PARP1 PARVB PATZ1 PBX1 PCDH15 PCDHA1 PCDHA12 PCDHA9 PCDHGA10 PCDHGA5 PCDHGB4 PCED1A PCID2 PCNX1 PDCD2 PDE5A PDE6C PDE8B PDGFRA PDHX PDZRN3 PEAK3 PEMT PEPD PGR PHF11 PHIP PHYHIPL PIAS2 PICALM PIEZO1 PIGQ PIK3C2G PIK3R2 PIK3R3 PIK3R4 PIP5K1C PKD1L1 PKD1L2 PKDREJ PKHD1L1 PLA2G2A PLCL2 PLD1 PLD3 PLEC PLEKHA7 PLEKHG3 PLEKHH2 PLEKHS1 PLOD1 PLXNA4 PNLIPRP2 PNPLA6 POGLUT2 POLE2 POLQ POLR3B POM121C POSTN POTEE POTEG PPL PPP1R15A PPP1R36 PPP1R7 PPP1R9A PPP2R5B PPP3R2 PPP6R1 PPP6R3 PRAF2 PRAMEF17 PRDM10 PRDM12 PRDM16 PRDM9 PRDX2 PREX2 PRG4 PRICKLE3 PRKAG3 PRKAR2B PRKCB PRKN PROM1 PRRC2C PRSS58 PRX PSMD8 PSPH PSRC1 PTK2B PTPN21 PTPN3 PTPN5 PTPN7 PTPRQ PWWP3B PYGO2 PYROXD2 RAI2 RALGPS1 RANBP2 RASAL3 RASGRP1 RASIP1 RB1 RB1CC1 RBFOX1 RBMXL3 REM2 REXO1 RFTN2 RHCG RHPN1 RIF1 RIN1 RMC1 RNASEH2B RNF213 RNPC3 RNPEP ROBO4 RP1L1 RPA3 RPF1 RPL10 RPS24 RPS3A RPS6KB1 RPS6KB2 RPTN RTKN2 RTL5 RTN4R RUSC1 RYR1 S100A14 SAFB2 SALL3 SAMD4B SATB2 SCEL SCIN SCLY SCN8A SCO1 SCYL3 SEC23IP SELPLG SEMA4A SENP7 SERPINB1 SERPINB4 SFMBT2 SFTPD SGO2 SH2B2 SH2D5 SH3TC1 SH3TC2 SHANK3 SHC2 SHC4 SHH SHISA2 SHISA7 SIDT2 SIGLEC1 SIGLEC6 SIM1 SKIDA1 SLC12A8 SLC20A1 SLC22A23 SLC22A8 SLC25A10 SLC25A12 SLC25A29 SLC25A34 SLC25A4 SLC27A6 SLC29A4 SLC2A2 SLC30A7 SLC30A9 SLC35E2B SLC35F6 SLC38A1 SLC39A5 SLC40A1 SLC45A4 SLC49A4 SLC4A3 SLC5A5 SLC5A7 SLC6A9 SLC7A4 SLC7A5 SLC8A2 SLFN13 SLFN5 SLITRK5 SLX4 SMARCD3 SNAP91 SNAPC1 SNRPB2 SNX13 SNX27 SNX31 SNX32 SOS2 SOWAHD SOX10 SOX5 SPAG5 SPAG6 SPAG8 SPATA13 SPEN SPG11 SPIDR SPMIP9 SPSB2 SPX SQSTM1 SRP72 SRRM2 SRRM5 SSC4D ST8SIA2 STAP2 STK39 SUGP1 SULF1 SULT1A1 SUPT5H SUPV3L1 SVEP1 SVIL SWI5 SYCE1 SYDE1 SYN2 SYNE1 SYNPO2L SYP SYT3 TAB1 TACC2 TAF1C TAOK2 TAS1R1 TBC1D10A TBC1D10B TBC1D4 TBCD TBX20 TBX3 TCEA3 TCERG1 TCF25 TCOF1 TDRD9 TEKT4 TENM4 TET3 TEX26 TFAP2A TFCP2 TH THAP12 THAP2 THAP9 THEM6 THG1L THPO TJP2 TLN1 TLN2 TLR5 TMC3 TMC8 TMCO6 TMEM132D TMEM150C TMEM151B TMEM161A TMEM82 TMIGD2 TMX3 TNC TNFRSF11A TNFRSF19 TNK2 TNNI2 TNS1 TONSL TOX3 TP53I3 TPM2 TPR TPX2 TRAK2 TRAPPC9 TRHDE TRIL TRIM21 TRIM37 TRIM38 TRIM56 TRIM64B TRIM72 TRIO TRMU TRNP1 TROAP TRPA1 TRPM3 TRPM4 TRPM7 TRRAP TSC22D4 TSPAN3 TST TTBK1 TTC28 TTLL10 TTN TUFT1 TULP3 TUT1 TXK TXNDC11 TXNDC2 TYR TYRP1 TYSND1 UBA2 UBAP1L UBAP2L UBP1 UBQLN2 UBXN2B UGCG UGT2B10 UGT2B11 UQCRFS1 UQCRHL USH2A USP13 USP14 USP39 USP6NL UTP23 UVSSA VAC14 VAT1 VCAN VDAC2 VIRMA VIT VPS13C VSIG10L VSIR VWA5A WASF3 WASHC2C WDFY4 WDPCP WDR27 WDR3 WDR62 WDR97 WDTC1 WFIKKN2 WIZ WNK3 WNT3A WNT7B WRN XDH XIRP1 XKR4 XPO1 XXYLT1 YWHAZ ZAN ZBED4 ZBP1 ZBTB10 ZBTB32 ZBTB34 ZBTB47 ZC3H4 ZFHX4 ZFP36L2 ZFTA ZFYVE28 ZMYM2 ZNF12 ZNF124 ZNF142 ZNF154 ZNF160 ZNF214 ZNF221 ZNF227 ZNF263 ZNF283 ZNF3 ZNF343 ZNF345 ZNF408 ZNF418 ZNF419 ZNF431 ZNF44 ZNF461 ZNF467 ZNF469 ZNF479 ZNF48 ZNF480 ZNF493 ZNF516 ZNF519 ZNF534 ZNF546 ZNF547 ZNF551 ZNF559 ZNF569 ZNF573 ZNF574 ZNF585B ZNF595 ZNF613 ZNF616 ZNF627 ZNF646 ZNF665 ZNF670 ZNF680 ZNF695 ZNF709 ZNF718 ZNF732 ZNF737 ZNF747 ZNF775 ZNF791 ZNF808 ZNF814 ZNF831 ZNF839 ZNF844 ZNF845 ZNF860 ZNF92 ZNFX1 ZNG1B ZRANB1 ZSCAN16 ZSWIM6 ZYX
Column: 41467_2019_9469_MOESM5_ESM.xlsx-ST2-Unnamed_12
Caption: and reverse transcriptase-PCR for the fusion transcript (Fig. 1a and Supplementary Data 1 and **2**)  Supplementary Data 2

Paper: PMC6447538
